Paper: PMC12658080
Source: Rummagene, which extracts columns of genes from supplementary tables. Genes are given as human symbols even where the study used another organism, and not in the table's order.

Column: 41598_2025_26258_MOESM2_ESM.docx-0-Genes_with_CPIC_guidelines
Genes (14): ABCG2, CFTR, CYP2B6, CYP2C19, CYP2C9, CYP2D6, CYP3A5, DPYD, IFNL3, NUDT15, SLCO1B1, TPMT, UGT1A1, VKORC1
